Paper: PMC12465784
Source: Rummagene, which extracts columns of genes from supplementary tables. Genes are given as human symbols even where the study used another organism, and not in the table's order.

Column: 13287_2025_Article_4648.nxml-Table_1-Gene
Genes (11): NEK2, FOXM1, TPX2, PTTG1, CDC20, NCAPH, CCNA2, EZH2, CDCA8, STIL, RAD51AP1

Column: 13287_2025_Article_4648.nxml-Table_3-Name
Genes (7): EID3, SMC4, STAU1, FZD10, DPEP1, YAP1, SMC2
